Source: Rummagene, which extracts columns of genes from supplementary tables. Genes are given as human symbols even where the study used another organism, and not in the table's order.

Genes (7): AKT1, HGF, HLA-C, LGALS3, MC1R, TOX, UPP1
Column: v1.xml-Table_1-Gene_Symbol

Genes (8): CBLB, CCND1, CDKN1A, HGF, HLA-C, LGALS3, LRP1, UPP1
Column: v1.xml-Table_2-Target_Gene_Protein

Genes (623): ACKR4, ACR, ACTA1, ACTA2, ACTC1, ADAR, ADORA2A, ADORA2B, AHR, AIM2, AIRE, AKR1B10, AKT1, ALB, ALDH1A1, ALDH2, ALG3, ALK, ALKBH5, ALPP, ANO9, ANXA1, AOPEP, APC, APEX1, APOE, AR, ARG1, ARG2, ARID1A, ARID1B, ARID2, ASF1A, ATM, ATRX, AXIN2, AXL, B2M, BAP1, BARD1, BCL2, BCL2L11, BCL3, BCL6, BIRC5, BIVM-ERCC5, BLM, BMAL1, BRAF, BRCA1, BRCA2, BRD4, BRIP1, BTC, BTLA, BTN1A1, BTN2A1, BTN2A2, BTN3A1, BTNL3, BTNL9, BTRC, C11orf65, C5AR1, C5orf58, CALR, CARM1, CASP8, CBLB, CBX7, CCL2, CCL22, CCL4, CCL5, CCND1, CCT2, CCT4, CD160, CD1D, CD200, CD200R1, CD209, CD22, CD226, CD24, CD247, CD27, CD274, CD276, CD28, CD33, CD38, CD4, CD40, CD40LG, CD44, CD47, CD52, CD58, CD70, CD72, CD80, CD81, CD86, CD8A, CD96, CDC42, CDC42BPB, CDCA7, CDK12, CDK20, CDKN1A, CDKN2A, CDKN3, CDX2, CEACAM1, CEACAM5, CEBPA, CEBPB, CENPN, CEP192, CFH, CGAS, CHD4, CHEK1, CHEK2, CHI3L1, CISH, CLCN1, CLEC2D, CLEC5A, CLEC9A, CMTM4, CMTM6, CNNM3, CNOT4, COL10A1, COL3A1, CPNE3, CRABP2, CREB1, CREBBP, CRK, CRKL, CRP, CSF1R, CSF2, CSMD1, CSPG4, CTCF, CTLA4, CTNNB1, CUL4B, CXCL10, CXCL12, CXCL13, CXCL2, CXCL8, CXCL9, CXCR2, CXCR3, CXCR4, CXCR5, CXCR6, DAPK3, DDB1, DDX39A, DDX3X, DDX5, DLG1, DLL3, DNM1L, DNMT1, EBAG9, EEF2K, EGFR, EIF2AK2, EIF4G1, EMP1, ENPP1, ENTPD1, EOMES, EPAS1, EPHA5, ERBB2, ERBB4, ERCC5, ERN1, ERO1A, ESR1, ESR2, EZH2, FANCA, FANCC, FANCE, FANCL, FAP, FASN, FBP1, FBXO44, FBXW7, FCGR2B, FGF19, FGFR3, FGFR4, FGL1, FH, FKBP5, FLOT2, FLT1, FLT3, FN1, FOXD3, FOXL2, FOXP3, FTSJ3, FUBP3, G6PD, GAB3, GATAD2A, GATAD2B, GGT5, GPC3, GPNMB, GPR34, GPRASP1, GSK3A, GSN, GZMB, GZMH, H2BC18, H3C1, HAT1, HAVCR2, HDAC1, HDAC2, HDAC3, HGF, HHLA2, HIF1A, HLA-A, HLA-B, HLA-C, HLA-DMA, HLA-DMB, HLA-DOA, HLA-DOB, HLA-DPA1, HLA-DPB1, HLA-DQA1, HLA-DQB1, HLA-DRA, HLA-DRB1, HLA-DRB3, HLA-DRB4, HLA-DRB5, HLA-E, HLA-F, HLA-G, HMGB2, HMMR, HNRNPL, HNRNPM, HNRNPU, HOXC9, HRNR, HSD11B1, HSPA4, ICAM1, ICOS, ICOSLG, IDH1, IDH2, IDO1, IDO2, IER5L, IFI27, IFIT1, IFNB1, IFNG, IFNGR1, IGF2BP1, IGSF8, IKZF3, IL10, IL17A, IL18, IL1B, IL2, IL24, IL2RG, IL4, IL4I1, IL5, IL6, IL7, IL9, ILDR2, ILF3, INHBA, INS, IQCB1, IRAK1, IRAK3, IRAK4, IRF1, IRF5, ITGAE, ITGAM, JAK1, JAK2, JAML, JMJD8, KALRN, KAT6A, KDM1A, KDM5C, KDR, KEAP1, KIR2DL1, KIR2DL2, KIR2DL3, KIR2DL4, KIR2DL5A, KIR2DL5B, KIR2DS1, KIR2DS2, KIR2DS3, KIR2DS4, KIR2DS5, KIR3DL1, KIR3DL2, KIR3DL3, KIR3DS1, KIT, KLHL22, KLRB1, KLRC1, KLRD1, KLRG1, KMT2C, KMT2D, KRAS, KRT20, KRT23, LAG3, LCP2, LGALS1, LGALS3, LGALS9, LGR5, LIF, LILRB1, LILRB2, LILRB3, LILRB4, LMO7, LOXL2, LOXL3, LPCAT1, LRG1, LRIG1, LRP1, LRP1B, LRRC32, MAN2A1, MAOA, MAPK1, MARCHF5, MBD4, MC1R, MCC, MCCC1, MCCC2, ME1, MED12, MERTK, MET, METTL14, METTL3, MGMT, MICB, MITD1, MLH1, MSC, MSH2, MSH6, MSN, MTAP, MTOR, MUC16, MUTYH, MYC, NAMPT, NBN, NCR3LG1, NECTIN1, NECTIN4, NEDD8, NF1, NF2, NFE2L2, NFIC, NFKB1, NGFR, NKX2-1, NLRC5, NLRP3, NLRP4, NONO, NOTCH1, NOTCH2, NOTCH4, NR2F6, NR3C1, NRAS, NRP1, NT5E, NTN1, OBP2A, OTUB1, OTUD7B, PABPC1L, PAK4, PAK5, PALB2, PARG, PARP1, PARP9, PBRM1, PCBP1, PCSK9, PDCD1, PDCD1LG2, PDGFD, PDLIM2, PGR, PI4K2A, PIK3CA, PIKFYVE, PIP5K1C, PKM, PLAUR, PLIN3, PLK1, PMS2, POC1A, PODNL1, POLD1, POLE, POMC, POU2F2, PPARG, PPIA, PPP2R2A, PRCC, PRKDC, PRMT5, PROC, PRRX1, PSAP, PSENEN, PTBP1, PTBP2, PTBP3, PTCH1, PTEN, PTGS2, PTPN11, PTPN3, PTPRD, PVR, PVRIG, QDPR, RAD50, RAD51C, RAD51D, RAD54L, RB1, RECQL4, REG1A, RELN, RET, RHOA, RING1, RIPK1, RNF8, RORC, ROS1, RP2, RRM2, RTP4, S100A9, SCN4A, SDCBP, SEC61G, SELPLG, SEMA3G, SERBP1, SERPINB4, SERPINB9, SERPINE1, SETBP1, SETDB1, SFPQ, SIGLEC10, SIGLEC15, SIGLEC5, SIGLEC6, SIGLEC7, SIGLEC9, SIRPA, SKP2, SLAMF7, SLC7A11, SMAD3, SMARCA4, SNCA, SOCS1, SOCS3, SOX10, SOX2, SPHK1, SPINK1, SPP1, SRSF2, SSTR2, STAT1, STAT3, STAT4, STAU1, STAU2, STC1, STING1, STK11, STON1, STS, STUB1, SUV39H1, TACSTD2, TBK1, TCHH, TDO2, TERT, TET1, TGFB1, THSD7A, THUMPD1, TIGIT, TIMELESS, TINCR, TLR3, TLR4, TLR7, TLR8, TLR9, TMEM200A, TMIGD2, TNC, TNF, TNFAIP3, TNFRSF14, TNFRSF18, TNFRSF1B, TNFRSF4, TNFRSF9, TNFSF13, TNFSF14, TNFSF15, TNFSF18, TNFSF4, TNFSF9, TOP1, TOX, TP53, TP53BP1, TP63, TREM1, TREM2, TREX1, TRIB3, TRIM22, TRIM24, TRIM28, TRIM33, TRIM58, TSC1, TSC2, TTF1, TUBA1B, TUBA1C, TUG1, TXNRD1, TYRO3, TYROBP, UBE3A, UBR5, UCN, UHRF1, UPP1, USH2A, USP19, USP21, USP36, USP7, VAT1, VDR, VEGFA, VHL, VSIR, VTCN1, WFS1, WT1, XBP1, XPA, XRCC1, YAP1, YBX3, YTHDF2, ZBTB7B, ZEB1, ZFHX3, ZNF207
Column: 10142_2026_2049_MOESM15_ESM.xlsx-Table_S1-Table_S1_Compilation_of_624_Immune_Checkpoint-Related_Genes_Curated_from_GeneCards_and_Published_Literature

Genes (447): ACTA2, ADAR, ADORA2A, ADORA2B, AHR, AIM2, AIRE, AKT1, ALB, ALDH1A1, ALDH2, ALG3, ALKBH5, ANO9, ANXA1, AOPEP, APC, APEX1, ARG1, ARID1A, ARID2, ASF1A, ATM, AXIN2, AXL, B2M, BAP1, BARD1, BCL2, BCL2L11, BCL3, BCL6, BIRC5, BLM, BMAL1, BRAF, BRCA1, BRCA2, BRIP1, BTLA, BTN2A1, BTN2A2, BTN3A1, BTNL3, BTNL9, BTRC, C11orf65, C5AR1, C5orf58, CARM1, CASP8, CBLB, CBX7, CCL2, CCND1, CCT2, CCT4, CD1D, CD200, CD200R1, CD209, CD22, CD226, CD247, CD27, CD274, CD28, CD33, CD38, CD4, CD40, CD44, CD47, CD52, CD58, CD70, CD72, CD81, CD86, CD8A, CD96, CDC42, CDC42BPB, CDCA7, CDK12, CDK20, CDKN1A, CDKN2A, CDKN3, CEBPA, CEBPB, CENPN, CEP192, CFH, CGAS, CHD4, CHEK1, CHEK2, CHI3L1, CLCN1, CLEC2D, CLEC5A, CLEC9A, CMTM4, CMTM6, CNNM3, CNOT4, COL10A1, CPNE3, CRABP2, CREB1, CRK, CRKL, CSF1R, CSMD1, CTCF, CTLA4, CTNNB1, CXCL10, CXCL8, CXCL9, CXCR2, CXCR4, CXCR5, CXCR6, DAPK3, DDX5, DLG1, DNM1L, DNMT1, EBAG9, EIF2AK2, EIF4G1, EMP1, ENPP1, ENTPD1, EOMES, EPAS1, ERBB2, ERCC5, ERN1, ERO1A, ESR1, ESR2, EZH2, FANCA, FANCC, FANCE, FANCL, FASN, FBP1, FBXO44, FBXW7, FCGR2B, FGFR4, FLOT2, FLT1, FLT3, FN1, FTSJ3, FUBP3, GATAD2A, GATAD2B, GGT5, GPNMB, GSN, GZMB, GZMH, H2BC18, HAT1, HAVCR2, HDAC1, HDAC3, HGF, HIF1A, HLA-A, HLA-B, HLA-C, HLA-DMA, HLA-DMB, HLA-DOA, HLA-DOB, HLA-DPA1, HLA-DPB1, HLA-DQA1, HLA-DQB1, HLA-DRA, HLA-DRB1, HLA-DRB5, HLA-E, HLA-F, HLA-G, HMGB2, HSPA4, ICAM1, ICOS, ICOSLG, IDH1, IDH2, IDO1, IDO2, IFI27, IFIT1, IFNG, IFNGR1, IGSF8, IKZF3, IL10, IL18, IL1B, IL24, IL4, IL4I1, IL6, IL7, ILF3, IQCB1, IRAK3, IRAK4, IRF1, IRF5, ITGAE, ITGAM, JAK1, JAK2, JAML, JMJD8, KALRN, KAT6A, KDM1A, KEAP1, KIR2DL1, KIR2DL3, KIR2DL4, KIR2DS4, KIR3DL1, KIR3DL2, KLHL22, KLRB1, KLRC1, KLRD1, KLRG1, KRAS, KRT23, LAG3, LCP2, LGALS1, LGALS3, LGALS9, LILRB1, LILRB2, LILRB3, LILRB4, LMO7, LOXL2, LOXL3, LPCAT1, LRG1, LRIG1, LRP1, LRRC32, MAN2A1, MAPK1, MARCHF5, MBD4, MC1R, MCC, MCCC1, MCCC2, ME1, MERTK, METTL14, METTL3, MGMT, MICB, MITD1, MLH1, MSC, MSH2, MSH6, MTAP, MTOR, MUC16, MUTYH, MYC, NAMPT, NBN, NCR3LG1, NECTIN1, NEDD8, NF1, NFE2L2, NFIC, NFKB1, NGFR, NLRC5, NLRP3, NLRP4, NOTCH1, NOTCH2, NOTCH4, NR2F6, NR3C1, NRAS, NRP1, NT5E, NTN1, OTUB1, PABPC1L, PAK4, PALB2, PARG, PARP1, PARP9, PBRM1, PCBP1, PDCD1, PDCD1LG2, PDGFD, PDLIM2, PI4K2A, PIK3CA, PIKFYVE, PIP5K1C, PLAUR, PLIN3, PLK1, PMS2, POC1A, POLD1, POLE, POMC, PPARG, PPIA, PPP2R2A, PRCC, PRMT5, PROC, PSAP, PSENEN, PTBP2, PTBP3, PTCH1, PTEN, PTGS2, PTPN11, PVR, PVRIG, QDPR, RAD50, RAD51C, RAD51D, RAD54L, RB1, RET, RING1, RIPK1, RNF8, RORC, RTP4, S100A9, SCN4A, SDCBP, SELPLG, SERPINB9, SERPINE1, SETBP1, SETDB1, SIGLEC10, SIGLEC6, SIGLEC7, SIGLEC9, SIRPA, SKP2, SLAMF7, SLC7A11, SMAD3, SMARCA4, SNCA, SOCS1, SPHK1, SPP1, SRSF2, STAT1, STAT3, STAT4, STAU1, STAU2, STING1, STK11, STON1, TACSTD2, TBK1, THUMPD1, TIGIT, TIMELESS, TINCR, TLR3, TLR4, TLR9, TMEM200A, TMIGD2, TNF, TNFAIP3, TNFRSF14, TNFRSF18, TNFRSF1B, TNFRSF4, TNFRSF9, TNFSF13, TNFSF14, TNFSF4, TOX, TP53, TP53BP1, TP63, TREM1, TREX1, TRIB3, TRIM22, TRIM24, TRIM28, TRIM33, TRIM58, TSC1, TTF1, TUBA1B, TUBA1C, TXNRD1, TYROBP, UBR5, UPP1, USP36, USP7, VAT1, VDR, VEGFA, VHL, VSIR, WFS1, XBP1, XRCC1, YBX3, YTHDF2, ZBTB7B, ZEB1, ZFHX3
Column: 10142_2026_2049_MOESM15_ESM.xlsx-Table_S3-Table_S3_SMR_Results_for_cis-eQTL_Associations_with_HNC_Risk_in_the_MVP_PheCode_195_3_European-Ancestry_Cohort

Genes (448): ACTA2, ADAR, ADORA2A, ADORA2B, AHR, AIM2, AIRE, AKT1, ALB, ALDH1A1, ALDH2, ALG3, ALKBH5, ANO9, ANXA1, AOPEP, APC, APEX1, ARG1, ARID1A, ARID2, ASF1A, ATM, AXIN2, AXL, B2M, BAP1, BARD1, BCL2, BCL2L11, BCL3, BCL6, BIRC5, BLM, BMAL1, BRAF, BRCA1, BRCA2, BRIP1, BTLA, BTN2A1, BTN2A2, BTN3A1, BTNL3, BTNL9, BTRC, C11orf65, C5AR1, C5orf58, CARM1, CASP8, CBLB, CBX7, CCL2, CCND1, CCT2, CCT4, CD1D, CD200, CD200R1, CD209, CD22, CD226, CD247, CD27, CD274, CD28, CD33, CD38, CD4, CD40, CD44, CD47, CD52, CD58, CD70, CD72, CD81, CD86, CD8A, CD96, CDC42, CDC42BPB, CDCA7, CDK12, CDK20, CDKN1A, CDKN2A, CDKN3, CEBPA, CEBPB, CENPN, CEP192, CFH, CGAS, CHD4, CHEK1, CHEK2, CHI3L1, CLCN1, CLEC2D, CLEC5A, CLEC9A, CMTM4, CMTM6, CNNM3, CNOT4, COL10A1, CPNE3, CRABP2, CREB1, CRK, CRKL, CSF1R, CSMD1, CTCF, CTLA4, CTNNB1, CXCL10, CXCL8, CXCL9, CXCR2, CXCR4, CXCR5, CXCR6, DAPK3, DDX5, DLG1, DNM1L, DNMT1, EBAG9, EIF2AK2, EIF4G1, EMP1, ENPP1, ENTPD1, EOMES, EPAS1, ERBB2, ERCC5, ERN1, ERO1A, ESR1, ESR2, EZH2, FANCA, FANCC, FANCE, FANCL, FASN, FBP1, FBXO44, FBXW7, FCGR2B, FGFR4, FLOT2, FLT1, FLT3, FN1, FTSJ3, FUBP3, GATAD2A, GATAD2B, GGT5, GPNMB, GSN, GZMB, GZMH, H2BC18, HAT1, HAVCR2, HDAC1, HDAC3, HGF, HIF1A, HLA-A, HLA-B, HLA-C, HLA-DMA, HLA-DMB, HLA-DOA, HLA-DOB, HLA-DPA1, HLA-DPB1, HLA-DQA1, HLA-DQB1, HLA-DRA, HLA-DRB1, HLA-DRB5, HLA-E, HLA-F, HLA-G, HMGB2, HSPA4, ICAM1, ICOS, ICOSLG, IDH1, IDH2, IDO1, IDO2, IFI27, IFIT1, IFNG, IFNGR1, IGSF8, IKZF3, IL10, IL18, IL1B, IL24, IL4, IL4I1, IL6, IL7, ILF3, IQCB1, IRAK3, IRAK4, IRF1, IRF5, ITGAE, ITGAM, JAK1, JAK2, JAML, JMJD8, KALRN, KAT6A, KDM1A, KEAP1, KIR2DL1, KIR2DL3, KIR2DL4, KIR2DS4, KIR3DL1, KIR3DL2, KLHL22, KLRB1, KLRC1, KLRD1, KLRG1, KRAS, KRT23, LAG3, LCP2, LGALS1, LGALS3, LGALS9, LILRB1, LILRB2, LILRB3, LILRB4, LMO7, LOXL2, LOXL3, LPCAT1, LRG1, LRIG1, LRP1, LRRC32, MAN2A1, MAPK1, MARCHF5, MBD4, MC1R, MCC, MCCC1, MCCC2, ME1, MERTK, METTL14, METTL3, MGMT, MICB, MITD1, MLH1, MSC, MSH2, MSH6, MTAP, MTOR, MUC16, MUTYH, MYC, NAMPT, NBN, NCR3LG1, NECTIN1, NEDD8, NF1, NFE2L2, NFIC, NFKB1, NGFR, NLRC5, NLRP3, NLRP4, NOTCH1, NOTCH2, NOTCH4, NR2F6, NR3C1, NRAS, NRP1, NT5E, NTN1, OTUB1, PABPC1L, PAK4, PALB2, PARG, PARP1, PARP9, PBRM1, PCBP1, PDCD1, PDCD1LG2, PDGFD, PDLIM2, PI4K2A, PIK3CA, PIKFYVE, PIP5K1C, PLAUR, PLIN3, PLK1, PMS2, POC1A, POLD1, POLE, POMC, PPARG, PPIA, PPP2R2A, PRCC, PRMT5, PROC, PSAP, PSENEN, PTBP2, PTBP3, PTCH1, PTEN, PTGS2, PTPN11, PVR, PVRIG, QDPR, RAD50, RAD51C, RAD51D, RAD54L, RB1, RET, RING1, RIPK1, RNF8, RORC, RTP4, S100A9, SCN4A, SDCBP, SELPLG, SERPINB9, SERPINE1, SETBP1, SETDB1, SIGLEC10, SIGLEC5, SIGLEC6, SIGLEC7, SIGLEC9, SIRPA, SKP2, SLAMF7, SLC7A11, SMAD3, SMARCA4, SNCA, SOCS1, SPHK1, SPP1, SRSF2, STAT1, STAT3, STAT4, STAU1, STAU2, STING1, STK11, STON1, TACSTD2, TBK1, THUMPD1, TIGIT, TIMELESS, TINCR, TLR3, TLR4, TLR9, TMEM200A, TMIGD2, TNF, TNFAIP3, TNFRSF14, TNFRSF18, TNFRSF1B, TNFRSF4, TNFRSF9, TNFSF13, TNFSF14, TNFSF4, TOX, TP53, TP53BP1, TP63, TREM1, TREX1, TRIB3, TRIM22, TRIM24, TRIM28, TRIM33, TRIM58, TSC1, TTF1, TUBA1B, TUBA1C, TXNRD1, TYROBP, UBR5, UPP1, USP36, USP7, VAT1, VDR, VEGFA, VHL, VSIR, WFS1, XBP1, XRCC1, YBX3, YTHDF2, ZBTB7B, ZEB1, ZFHX3
Column: 10142_2026_2049_MOESM15_ESM.xlsx-Table_S3-Unnamed_1

Genes (29): AKT1, ALPP, B2M, CBLB, CCL22, CCND1, CDKN1A, CMTM4, CRABP2, CSMD1, HGF, HLA-C, HLA-DRA, IL1B, ITGAE, LGALS3, LGALS9, LRP1, MC1R, PAK4, PDLIM2, PLK1, RNF8, STC1, STING1, TNFRSF1B, TOX, TRIM33, UPP1
Column: 10142_2026_2049_MOESM15_ESM.xlsx-Table_S4-Unnamed_1; 10142_2026_2049_MOESM15_ESM.xlsx-Table_S5-Unnamed_1; 10142_2026_2049_MOESM15_ESM.xlsx-Table_S7-Table_S7_Differential_Expression_and_Survival_Association_Analysis_of_SMR-Prioritized_Genes_in_TCGA-HNSC; 10142_2026_2049_MOESM15_ESM.xlsx-Table_S18-Table_S18_Network_Topological_Metrics_and_Hub_Gene_Prioritization_via_CytoHubba_Seven_Centrality_Algorithms; 10142_2026_2049_MOESM15_ESM.xlsx-Table_S20-Table_S20_Multi-Tier_Evidence_Summary_for_All_29_Prioritized_Candidate_Genes

Genes (22): AKT1, B2M, CBLB, CCND1, CDKN1A, CMTM4, CSMD1, HGF, HLA-C, HLA-DRA, IL1B, ITGAE, LGALS3, LRP1, MC1R, PDLIM2, PLK1, RNF8, STING1, TOX, TRIM33, UPP1
Column: 10142_2026_2049_MOESM15_ESM.xlsx-Table_S6-Table_S6_Replication_of_Significant_eQTL-HNC_Associations_in_the_FinnGen_R13_Finnish-Ancestry_Cohort; 10142_2026_2049_MOESM15_ESM.xlsx-Table_S6-Unnamed_1

Genes (28): AKT1, ALPP, B2M, CBLB, CCL22, CCND1, CDKN1A, CMTM4, CRABP2, CSMD1, HGF, HLA-C, HLA-DRA, IL1B, ITGAE, LGALS3, LGALS9, LRP1, MC1R, PAK4, PLK1, RNF8, STC1, STING1, TNFRSF1B, TOX, TRIM33, UPP1
Column: 10142_2026_2049_MOESM15_ESM.xlsx-Table_S8-Unnamed_1; 10142_2026_2049_MOESM15_ESM.xlsx-Table_S9-Table_S9_Expression_Comparison_of_SMR_Candidate_Genes_Between_HPV-Positive_and_HPV-Negative_HNSCC_in_GSE65858; 10142_2026_2049_MOESM15_ESM.xlsx-Table_S10-Table_S10_Expression_Comparison_of_SMR_Candidate_Genes_Between_Oropharyngeal_and_Non-Oropharyngeal_HNSCC_in_GSE65858

Genes (435): ACTA1, ACTA2, ACTC1, ADAR, ADORA2A, ADORA2B, AHR, AIM2, AIRE, AKR1B10, AKT1, ALDH1A1, ALDH2, ALK, ALPP, ANO9, APC, APOE, ARG1, ARG2, ARID1A, ARID1B, ARID2, ASF1A, ATM, AXIN2, AXL, B2M, BARD1, BCL2, BCL2L11, BCL3, BCL6, BIRC5, BIVM-ERCC5, BRAF, BRCA2, BRIP1, BTC, BTN1A1, BTN2A2, BTN3A1, BTNL3, BTNL9, BTRC, C5AR1, CARM1, CASP8, CBLB, CBX7, CCL2, CCL22, CCL4, CCL5, CCND1, CCT2, CCT4, CD1D, CD200, CD200R1, CD209, CD226, CD247, CD27, CD274, CD276, CD33, CD4, CD40, CD44, CD47, CD52, CD58, CD70, CD72, CD80, CD81, CD86, CD8A, CD96, CDC42, CDC42BPB, CDCA7, CDK20, CDKN1A, CDKN3, CDX2, CEACAM5, CEBPA, CEBPB, CENPN, CEP192, CHD4, CHEK1, CHI3L1, CISH, CLCN1, CLEC5A, CLEC9A, CMTM6, CNOT4, CPNE3, CRABP2, CREBBP, CRK, CRKL, CRP, CSF1R, CSF2, CSMD1, CSPG4, CTLA4, CTNNB1, CXCL12, CXCL13, CXCL2, CXCL9, CXCR2, CXCR4, CXCR5, CXCR6, DAPK3, DDX39A, DLG1, DLL3, DNM1L, EBAG9, EEF2K, EGFR, EIF2AK2, EIF4G1, EMP1, ENTPD1, EOMES, EPAS1, ERBB2, ERBB4, ERCC5, ERN1, ESR1, EZH2, FANCA, FANCC, FANCE, FANCL, FASN, FBP1, FBXO44, FBXW7, FGF19, FGFR3, FGFR4, FKBP5, FLT1, FLT3, FN1, FOXD3, FTSJ3, GATAD2A, GATAD2B, GGT5, GPNMB, GSK3A, GSN, GZMB, GZMH, HDAC1, HDAC3, HGF, HHLA2, HLA-A, HLA-B, HLA-C, HLA-DMA, HLA-DMB, HLA-DOA, HLA-DOB, HLA-DPA1, HLA-DPB1, HLA-DQA1, HLA-DQB1, HLA-DRA, HLA-DRB1, HLA-DRB5, HLA-E, HLA-F, HLA-G, HNRNPL, HOXC9, HRNR, ICOSLG, IDH1, IDH2, IDO2, IER5L, IFI27, IFIT1, IFNG, IFNGR1, IGF2BP1, IKZF3, IL10, IL18, IL1B, IL24, IL4I1, IL6, IL7, IL9, ILF3, INHBA, INS, IQCB1, IRAK3, IRAK4, IRF1, IRF5, ITGAE, JAK1, JAK2, KALRN, KAT6A, KDM1A, KDR, KEAP1, KIR2DS4, KIT, KLRC1, KLRG1, KRAS, KRT23, LCP2, LGALS1, LGALS3, LGALS9, LILRB1, LILRB2, LILRB4, LMO7, LOXL2, LPCAT1, LRG1, LRIG1, LRP1, LRP1B, LRRC32, MAN2A1, MAPK1, MC1R, MCC, MCCC1, MCCC2, ME1, MERTK, MET, METTL14, MGMT, MICB, MSC, MSH2, MSH6, MTAP, MTOR, MUC16, NAMPT, NF1, NF2, NFE2L2, NFIC, NFKB1, NGFR, NKX2-1, NLRC5, NLRP3, NLRP4, NOTCH1, NOTCH4, NR2F6, NR3C1, NRP1, NT5E, NTN1, OBP2A, OTUB1, OTUD7B, PABPC1L, PAK4, PARP1, PARP9, PCBP1, PCSK9, PDCD1, PDCD1LG2, PDGFD, PDLIM2, PGR, PI4K2A, PIK3CA, PIKFYVE, PIP5K1C, PLAUR, PLIN3, PLK1, POC1A, PODNL1, POLD1, POLE, POMC, PPARG, PPIA, PPP2R2A, PRCC, PROC, PRRX1, PSAP, PTBP1, PTCH1, PTGS2, PTPN3, PTPRD, PVR, QDPR, RAD51C, RAD51D, RB1, RELN, RET, RHOA, RING1, RIPK1, RNF8, RORC, ROS1, RTP4, S100A9, SCN4A, SDCBP, SEC61G, SELPLG, SEMA3G, SERBP1, SERPINB9, SERPINE1, SETBP1, SETDB1, SFPQ, SIGLEC15, SIGLEC5, SIGLEC6, SIGLEC7, SIGLEC9, SIRPA, SKP2, SLC7A11, SMAD3, SMARCA4, SNCA, SOCS1, SOCS3, SOX2, SPHK1, SPP1, SSTR2, STAT1, STAT3, STAU1, STAU2, STC1, STK11, STON1, STUB1, TACSTD2, TBK1, TCHH, TERT, TET1, TGFB1, THSD7A, THUMPD1, TIGIT, TIMELESS, TLR3, TLR4, TLR9, TMEM200A, TMIGD2, TNF, TNFAIP3, TNFRSF18, TNFRSF1B, TNFRSF4, TNFRSF9, TNFSF13, TNFSF14, TNFSF18, TNFSF4, TNFSF9, TP53BP1, TP63, TREM1, TREX1, TRIB3, TRIM24, TRIM28, TRIM33, TRIM58, TSC1, TSC2, TTF1, TUBA1C, TXNRD1, TYRO3, UBE3A, UBR5, UHRF1, UPP1, USH2A, USP21, USP36, USP7, VAT1, VDR, VEGFA, VHL, VSIR, VTCN1, WFS1, WT1, XBP1, XPA, YAP1, YTHDF2, ZBTB7B, ZEB1, ZFHX3
Column: 10142_2026_2049_MOESM15_ESM.xlsx-Table_S11-Unnamed_1

Genes (81): ACTC1, AHR, AKT1, ALDH2, ALK, APC, APOE, ARG1, ASF1A, BCL2L11, BCL6, BRAF, CBLB, CCL22, CCND1, CD1D, CD226, CD52, CD81, CD86, CDKN1A, CDKN3, CDX2, CEP192, CHD4, CRABP2, CREBBP, CSMD1, CXCR4, EGFR, ERBB4, FANCC, GZMB, GZMH, HGF, HLA-A, HLA-B, HLA-C, HLA-DPA1, HLA-DQA1, HLA-DQB1, HLA-DRA, HLA-E, HLA-F, HNRNPL, IDO2, JAK2, KRAS, LGALS3, LGALS9, LRIG1, LRP1, MGMT, MICB, MSC, NF1, NFKB1, NGFR, NOTCH1, NOTCH4, NRP1, NTN1, PDLIM2, PLAUR, PLK1, PPP2R2A, PTCH1, PVR, RET, SEC61G, SETBP1, SMAD3, SOCS1, SSTR2, TERT, TET1, TNFRSF1B, TP63, UPP1, USP36, ZBTB7B
Column: 10142_2026_2049_MOESM15_ESM.xlsx-Table_S12-Unnamed_1

Genes (386): ACTA1, ACTA2, ADAR, ADORA2A, ADORA2B, AHR, AIM2, AIRE, AKT1, ALDH1A1, ALDH2, ALK, ANO9, APC, APOE, ARG1, ARG2, ARID1A, ARID1B, ARID2, ASF1A, AXIN2, AXL, B2M, BARD1, BCL2, BCL2L11, BCL3, BCL6, BIRC5, BRAF, BRCA2, BRIP1, BTN1A1, BTN2A2, BTN3A1, BTNL3, BTNL9, BTRC, C5AR1, CARM1, CASP8, CBLB, CBX7, CCL2, CCND1, CCT2, CCT4, CD160, CD1D, CD200, CD200R1, CD209, CD226, CD247, CD27, CD274, CD276, CD33, CD4, CD40, CD44, CD47, CD52, CD58, CD70, CD72, CD80, CD81, CD86, CD8A, CD96, CDC42, CDC42BPB, CDCA7, CDK20, CDKN1A, CDKN3, CEBPA, CEBPB, CENPN, CEP192, CHD4, CHEK1, CHI3L1, CISH, CLCN1, CLEC5A, CLEC9A, CMTM6, CNOT4, CPNE3, CRABP2, CREBBP, CRK, CRKL, CSF1R, CSMD1, CSPG4, CTLA4, CTNNB1, CXCL2, CXCL9, CXCR2, CXCR4, CXCR5, CXCR6, DAPK3, DDX39A, DLG1, DNM1L, EBAG9, EEF2K, EIF2AK2, EIF4G1, EMP1, ENTPD1, EOMES, EPAS1, ERBB2, ERCC5, ERN1, ESR1, EZH2, FANCA, FANCC, FANCE, FANCL, FASN, FBP1, FBXO44, FBXW7, FGFR4, FKBP5, FLT1, FLT3, FN1, FTSJ3, GATAD2A, GATAD2B, GGT5, GPNMB, GSK3A, GSN, GZMB, GZMH, HDAC1, HDAC3, HGF, HHLA2, HLA-A, HLA-B, HLA-C, HLA-DMA, HLA-DMB, HLA-DOA, HLA-DOB, HLA-DPA1, HLA-DPB1, HLA-DQA1, HLA-DQB1, HLA-DRA, HLA-DRB1, HLA-DRB5, HLA-E, HLA-F, HLA-G, HNRNPL, ICOSLG, IDH1, IDH2, IDO2, IER5L, IFI27, IFIT1, IFNG, IFNGR1, IKZF3, IL10, IL18, IL1B, IL24, IL4I1, IL6, IL7, ILF3, INHBA, IQCB1, IRAK3, IRAK4, IRF1, IRF5, ITGAE, JAK1, JAK2, KALRN, KAT6A, KDM1A, KEAP1, KIR2DS4, KIT, KLRC1, KLRG1, KRAS, KRT23, LCP2, LGALS1, LGALS3, LGALS9, LILRB1, LILRB2, LILRB4, LMO7, LOXL2, LPCAT1, LRG1, LRIG1, LRP1, LRRC32, MAN2A1, MAPK1, MC1R, MCC, MCCC1, MCCC2, ME1, MERTK, METTL14, MGMT, MICB, MSC, MSH2, MSH6, MTAP, MTOR, MUC16, NAMPT, NF1, NF2, NFE2L2, NFIC, NFKB1, NGFR, NLRC5, NLRP3, NLRP4, NOTCH1, NOTCH4, NR2F6, NR3C1, NRP1, NT5E, NTN1, OTUB1, PABPC1L, PAK4, PARP1, PARP9, PCBP1, PDCD1, PDCD1LG2, PDGFD, PDLIM2, PI4K2A, PIK3CA, PIKFYVE, PIP5K1C, PLAUR, PLIN3, PLK1, POC1A, PODNL1, POLD1, POLE, POMC, PPARG, PPIA, PPP2R2A, PRCC, PROC, PSAP, PTBP1, PTCH1, PTGS2, PTPN3, PVR, QDPR, RAD51C, RAD51D, RB1, RET, RHOA, RING1, RIPK1, RNF8, RORC, RTP4, S100A9, SCN4A, SDCBP, SEC61G, SELPLG, SEMA3G, SERBP1, SERPINB9, SERPINE1, SETBP1, SETDB1, SFPQ, SIGLEC15, SIGLEC5, SIGLEC6, SIGLEC7, SIGLEC9, SIRPA, SKP2, SLC7A11, SMAD3, SMARCA4, SNCA, SOCS1, SOCS3, SPHK1, SPP1, STAT1, STAT3, STAU1, STAU2, STK11, STON1, STUB1, TACSTD2, TBK1, TERT, TET1, TGFB1, THUMPD1, TIGIT, TIMELESS, TLR3, TLR4, TLR9, TMEM200A, TMIGD2, TNF, TNFAIP3, TNFRSF18, TNFRSF1B, TNFRSF4, TNFRSF9, TNFSF13, TNFSF14, TNFSF4, TNFSF9, TP53BP1, TP63, TREM1, TREX1, TRIB3, TRIM24, TRIM28, TRIM33, TRIM58, TSC1, TSC2, TTF1, TUBA1C, TXNRD1, TYRO3, UBE3A, UBR5, UPP1, USP21, USP36, USP7, VAT1, VDR, VEGFA, VHL, WFS1, XBP1, XPA, YTHDF2, ZBTB7B, ZEB1, ZFHX3
Column: 10142_2026_2049_MOESM15_ESM.xlsx-Table_S13-Unnamed_1; 10142_2026_2049_MOESM15_ESM.xlsx-Table_S13-Unnamed_5

Genes (385): ACTA1, ACTA2, ADAR, ADORA2A, ADORA2B, AHR, AIM2, AIRE, AKT1, ALDH1A1, ALDH2, ALK, ANO9, APC, APOE, ARG1, ARG2, ARID1A, ARID1B, ARID2, ASF1A, AXIN2, AXL, B2M, BARD1, BCL2, BCL2L11, BCL3, BCL6, BIRC5, BRAF, BRCA2, BRIP1, BTN1A1, BTN2A2, BTN3A1, BTNL3, BTNL9, BTRC, C5AR1, CARM1, CASP8, CBLB, CBX7, CCL2, CCND1, CCT2, CCT4, CD160, CD1D, CD200, CD200R1, CD209, CD226, CD247, CD27, CD274, CD276, CD33, CD4, CD40, CD44, CD47, CD52, CD58, CD70, CD72, CD80, CD81, CD86, CD8A, CD96, CDC42, CDC42BPB, CDCA7, CDK20, CDKN1A, CDKN3, CEBPA, CEBPB, CENPN, CEP192, CHD4, CHEK1, CHI3L1, CISH, CLCN1, CLEC5A, CLEC9A, CMTM6, CNOT4, CPNE3, CRABP2, CREBBP, CRK, CRKL, CSF1R, CSMD1, CSPG4, CTLA4, CTNNB1, CXCL2, CXCL9, CXCR2, CXCR4, CXCR5, CXCR6, DAPK3, DDX39A, DLG1, DNM1L, EBAG9, EEF2K, EIF2AK2, EIF4G1, EMP1, ENTPD1, EOMES, EPAS1, ERBB2, ERCC5, ERN1, ESR1, EZH2, FANCA, FANCC, FANCE, FANCL, FASN, FBP1, FBXO44, FBXW7, FGFR4, FKBP5, FLT1, FLT3, FN1, FTSJ3, GATAD2A, GATAD2B, GGT5, GPNMB, GSK3A, GSN, GZMB, GZMH, HDAC1, HDAC3, HGF, HHLA2, HLA-A, HLA-B, HLA-C, HLA-DMA, HLA-DMB, HLA-DOA, HLA-DOB, HLA-DPA1, HLA-DPB1, HLA-DQA1, HLA-DQB1, HLA-DRA, HLA-DRB1, HLA-DRB5, HLA-E, HLA-F, HLA-G, HNRNPL, ICOSLG, IDH1, IDH2, IDO2, IER5L, IFI27, IFIT1, IFNG, IFNGR1, IKZF3, IL10, IL18, IL1B, IL24, IL4I1, IL6, IL7, ILF3, INHBA, IQCB1, IRAK3, IRAK4, IRF1, IRF5, ITGAE, JAK1, JAK2, KALRN, KAT6A, KDM1A, KEAP1, KIR2DS4, KIT, KLRC1, KLRG1, KRAS, KRT23, LCP2, LGALS1, LGALS3, LGALS9, LILRB1, LILRB2, LILRB4, LMO7, LOXL2, LPCAT1, LRG1, LRIG1, LRP1, LRRC32, MAN2A1, MAPK1, MC1R, MCC, MCCC1, MCCC2, ME1, MERTK, METTL14, MGMT, MICB, MSC, MSH2, MSH6, MTAP, MTOR, MUC16, NAMPT, NF1, NF2, NFE2L2, NFIC, NFKB1, NGFR, NLRC5, NLRP3, NLRP4, NOTCH1, NOTCH4, NR2F6, NR3C1, NRP1, NT5E, NTN1, OTUB1, PABPC1L, PAK4, PARP1, PARP9, PCBP1, PDCD1, PDCD1LG2, PDGFD, PDLIM2, PI4K2A, PIK3CA, PIKFYVE, PIP5K1C, PLAUR, PLIN3, PLK1, POC1A, PODNL1, POLD1, POLE, POMC, PPARG, PPIA, PPP2R2A, PRCC, PROC, PSAP, PTBP1, PTCH1, PTGS2, PTPN3, PVR, QDPR, RAD51C, RAD51D, RB1, RET, RHOA, RING1, RIPK1, RNF8, RORC, RTP4, S100A9, SCN4A, SDCBP, SEC61G, SELPLG, SEMA3G, SERBP1, SERPINB9, SERPINE1, SETBP1, SETDB1, SFPQ, SIGLEC15, SIGLEC6, SIGLEC7, SIGLEC9, SIRPA, SKP2, SLC7A11, SMAD3, SMARCA4, SNCA, SOCS1, SOCS3, SPHK1, SPP1, STAT1, STAT3, STAU1, STAU2, STK11, STON1, STUB1, TACSTD2, TBK1, TERT, TET1, TGFB1, THUMPD1, TIGIT, TIMELESS, TLR3, TLR4, TLR9, TMEM200A, TMIGD2, TNF, TNFAIP3, TNFRSF18, TNFRSF1B, TNFRSF4, TNFRSF9, TNFSF13, TNFSF14, TNFSF4, TNFSF9, TP53BP1, TP63, TREM1, TREX1, TRIB3, TRIM24, TRIM28, TRIM33, TRIM58, TSC1, TSC2, TTF1, TUBA1C, TXNRD1, TYRO3, UBE3A, UBR5, UPP1, USP21, USP36, USP7, VAT1, VDR, VEGFA, VHL, WFS1, XBP1, XPA, YTHDF2, ZBTB7B, ZEB1, ZFHX3
Column: 10142_2026_2049_MOESM15_ESM.xlsx-Table_S13-Unnamed_4

Genes (111): ALDH1A1, ALDH2, ALPP, ANXA1, APEX1, APOE, ARG2, ASF1A, BTC, BTNL9, CCL22, CCL5, CD200, CD200R1, CD209, CD274, CD33, CD58, CD72, CD8A, CFH, CHI3L1, COL10A1, CRABP2, CRP, CSF1R, CXCL10, CXCL12, CXCL2, EPHA5, ERN1, FAP, FASN, FBP1, FCGR2B, FGFR3, FGL1, FH, FN1, GPNMB, GZMB, HGF, ICAM1, ICOSLG, IDH1, IGSF8, IL9, INHBA, IRAK4, KDR, KIR2DL3, KIR2DL4, KLRB1, LAG3, LGALS3, LGALS9, LGR5, LILRB1, LILRB2, LOXL3, LRIG1, MET, MICB, MUC16, NFKB1, NOTCH1, NRP1, NT5E, NTN1, PAK4, PBRM1, PCSK9, PDCD1LG2, PDGFD, PIK3CA, PLAUR, PROC, PSAP, QDPR, RAD51D, REG1A, RET, RTP4, SELPLG, SEMA3G, SERPINE1, SIGLEC15, SIGLEC5, SIGLEC6, SIGLEC7, SIGLEC9, SIRPA, SLAMF7, SNCA, SPHK1, SPINK1, SPP1, STAT3, STC1, TLR3, TNC, TNFAIP3, TNFRSF1B, TNFSF14, TREM1, TREM2, TYRO3, UPP1, VAT1, VEGFA, VSIR
Column: 10142_2026_2049_MOESM15_ESM.xlsx-Table_S14-Table_S14_SMR_Results_for_cis-pQTL_Associations_with_HNC_Risk_in_the_MVP_PheCode_195_3_European-Ancestry_Cohort

Genes (9): ALPP, CCL22, CRABP2, HGF, LGALS3, LGALS9, PAK4, STC1, TNFRSF1B
Column: 10142_2026_2049_MOESM15_ESM.xlsx-Table_S15-Table_S15_Replication_of_Significant_pQTL-HNC_Associations_in_the_FinnGen_R13_Finnish-Ancestry_Cohort; 10142_2026_2049_MOESM15_ESM.xlsx-Table_S15-Unnamed_1

Genes (183): AKT1, ALDH1A1, ALDH2, ANXA1, APEX1, ARG1, ARID1A, ASF1A, AXIN2, BARD1, BCL2L11, BTLA, BTN2A1, BTN3A1, BTNL3, BTNL9, CASP8, CBX7, CD160, CD1D, CD200, CD200R1, CD209, CD226, CD247, CD27, CD274, CD33, CD38, CD4, CD44, CD47, CD58, CD72, CD81, CD86, CD8A, CD96, CDC42, CDC42BPB, CDKN1A, CDKN3, CEBPA, CEBPB, CFH, CHEK1, CHI3L1, CLEC2D, COL10A1, CRABP2, CRK, CRKL, CSF1R, CSMD1, CTLA4, CXCL10, CXCL9, EBAG9, ENTPD1, ERN1, FANCL, FASN, FBP1, FCGR2B, FGFR4, FLT1, FLT3, FN1, GPNMB, GSN, GZMB, GZMH, HAT1, HAVCR2, HGF, HIF1A, HLA-G, ICAM1, ICOSLG, IDH1, IDO1, IFNGR1, IGSF8, IL24, IL7, IRAK4, JAK2, KIR2DL3, KIR2DL4, KIR2DS4, KIR3DL1, KIR3DL2, KLRB1, KLRC1, LAG3, LGALS1, LGALS3, LGALS9, LILRB1, LILRB2, LILRB3, LILRB4, LOXL2, LOXL3, LRIG1, LRRC32, MAPK1, MICB, MSH2, MTAP, MUC16, MUTYH, MYC, NAMPT, NCR3LG1, NFKB1, NOTCH1, NRP1, NT5E, NTN1, PAK4, PARP1, PBRM1, PCBP1, PDCD1, PDCD1LG2, PDGFD, PIK3CA, PLAUR, PLIN3, PMS2, POMC, PPIA, PROC, PSAP, PTEN, PTGS2, PTPN11, PVR, PVRIG, QDPR, RAD51D, RB1, RET, RTP4, S100A9, SDCBP, SELPLG, SERPINE1, SIGLEC6, SIGLEC7, SIGLEC9, SIRPA, SLAMF7, SMAD3, SNCA, SPHK1, SPP1, STAT1, STAT3, STAU1, STAU2, TACSTD2, TBK1, TIGIT, TLR3, TLR4, TNF, TNFAIP3, TNFRSF14, TNFRSF18, TNFRSF1B, TNFRSF4, TNFRSF9, TNFSF14, TNFSF4, TREM1, TXNRD1, UPP1, VAT1, VDR, VEGFA, XRCC1
Column: 10142_2026_2049_MOESM15_ESM.xlsx-Table_S16-Table_S16_Integrated_SMR_Analysis_of_cis-eQTL_and_cis-pQTL_Associations_for_Immune_Checkpoint-Related_Genes_in_HNC

Genes (184): AKT1, ALDH1A1, ALDH2, ANXA1, APEX1, ARG1, ARID1A, ASF1A, AXIN2, BARD1, BCL2L11, BTLA, BTN2A1, BTN3A1, BTNL3, BTNL9, CASP8, CBX7, CD160, CD1D, CD200, CD200R1, CD209, CD226, CD247, CD27, CD274, CD33, CD38, CD4, CD44, CD47, CD58, CD72, CD81, CD86, CD8A, CD96, CDC42, CDC42BPB, CDKN1A, CDKN3, CEBPA, CEBPB, CFH, CHEK1, CHI3L1, CLEC2D, COL10A1, CRABP2, CRK, CRKL, CSF1R, CSMD1, CTLA4, CXCL10, CXCL9, EBAG9, ENTPD1, ERN1, FANCL, FASN, FBP1, FCGR2B, FGFR4, FLT1, FLT3, FN1, GPNMB, GSN, GZMB, GZMH, HAT1, HAVCR2, HGF, HIF1A, HLA-G, ICAM1, ICOSLG, IDH1, IDO1, IFNGR1, IGSF8, IL24, IL7, IRAK4, JAK2, KIR2DL3, KIR2DL4, KIR2DS4, KIR3DL1, KIR3DL2, KLRB1, KLRC1, LAG3, LGALS1, LGALS3, LGALS9, LILRB1, LILRB2, LILRB3, LILRB4, LOXL2, LOXL3, LRIG1, LRRC32, MAPK1, MICB, MSH2, MTAP, MUC16, MUTYH, MYC, NAMPT, NCR3LG1, NFKB1, NOTCH1, NRP1, NT5E, NTN1, PAK4, PARP1, PBRM1, PCBP1, PDCD1, PDCD1LG2, PDGFD, PIK3CA, PLAUR, PLIN3, PMS2, POMC, PPIA, PROC, PSAP, PTEN, PTGS2, PTPN11, PVR, PVRIG, QDPR, RAD51D, RB1, RET, RTP4, S100A9, SDCBP, SELPLG, SERPINE1, SIGLEC5, SIGLEC6, SIGLEC7, SIGLEC9, SIRPA, SLAMF7, SMAD3, SNCA, SPHK1, SPP1, STAT1, STAT3, STAU1, STAU2, TACSTD2, TBK1, TIGIT, TLR3, TLR4, TNF, TNFAIP3, TNFRSF14, TNFRSF18, TNFRSF1B, TNFRSF4, TNFRSF9, TNFSF14, TNFSF4, TREM1, TXNRD1, UPP1, VAT1, VDR, VEGFA, XRCC1
Column: 10142_2026_2049_MOESM15_ESM.xlsx-Table_S16-Unnamed_1; 10142_2026_2049_MOESM15_ESM.xlsx-Table_S16-Unnamed_4

Genes (19): AKT1, ALPP, B2M, CCL22, CCND1, CDKN1A, CMTM4, CSMD1, HGF, HLA-C, HLA-DRA, IL1B, ITGAE, LGALS3, LGALS9, PAK4, PLK1, RNF8, STING1
Column: 10142_2026_2049_MOESM15_ESM.xlsx-Table_S17-Table_S17_Protein-Protein_Interaction_Network_Edges_Among_Prioritized_Candidate_Genes_STRING_Database

Genes (28): ALPP, B2M, CBLB, CCL22, CCND1, CDKN1A, CMTM4, CRABP2, CSMD1, HGF, HLA-C, HLA-DRA, IL1B, ITGAE, LGALS3, LGALS9, LRP1, MC1R, PAK4, PDLIM2, PLK1, RNF8, STC1, STING1, TNFRSF1B, TOX, TRIM33, UPP1
Column: 10142_2026_2049_MOESM15_ESM.xlsx-Table_S17-Unnamed_1

Genes (25): AKT1, ALPP, B2M, CBLB, CCL22, CCND1, CDKN1A, CRABP2, HGF, HLA-C, HLA-DRA, IL1B, ITGAE, LGALS3, LGALS9, LRP1, PAK4, PDLIM2, PLK1, RNF8, STC1, TNFRSF1B, TOX, TRIM33, UPP1
Column: 10142_2026_2049_MOESM15_ESM.xlsx-Table_S19-Unnamed_1

Paper: PMC13597585
